Paper: PMC7327911
Gene lists read by software from the paper's tables and supplementary files (Rummagene). Names were converted to human gene symbols, whatever the organism studied; row order is not kept.

Column: FEB4-10-1261-s004.docx-0-name; FEB4-10-1261-s004.docx-0-shared_name
Caption: analysis. The topological parameters of all nodes in the modular network were calculated (Table **S4**)  Table S4. Topological parameters of all nodes in the modular network  Click here for additional data file
Genes (166): ADRA1A ANGPTL1 ANLN ARHGAP11A ARHGEF39 ASPM ASRGL1 AURKA AURKB BCO2 BIRC5 BUB1 C5orf34 CCL14 CCNA2 CCNB1 CCNB2 CCNE2 CD109 CDC25C CDC45 CDC6 CDCA2 CDCA5 CDCA7 CDCA8 CDK1 CDKN3 CDT1 CELSR3 CENPA CENPE CENPF CENPI CENPK CENPL CENPM CENPU CENPW CEP55 CHEK1 CKAP2L CLSPN COX7B2 CTAG1A CTAG2 CTSV CYP39A1 DAPK2 DEPDC1 DLGAP5 DSCC1 DTL E2F1 E2F7 E2F8 ENAH ESCO2 ESR1 EXO1 FAM111B FAM133A FAM13A FANCI FLVCR1 FOXM1 G6PD GHR GINS1 GPR158 GPRIN1 GPSM2 GTSE1 H1-5 HELLS HJURP HMGCS1 HMMR HOGA1 IGF2BP3 ITPKA KBTBD11 KIF11 KIF14 KIF15 KIF18A KIF18B KIF20A KIF4A KIFC1 KNL1 MAD2L1 MAGEA1 MAGEA12 MAGEA2B MAGEA4 MAGEA8 MCM10 MCM6 MDK MELK MMP12 MND1 MTFR2 MYOM2 NCAPG NCAPH NDC80 NEIL3 NEK2 NUF2 OIP5 ORC1 OSR2 OTX1 PAFAH1B3 PBK PCLAF PIMREG PLK1 PLK4 PRC1 PTTG1 PTTG2 RACGAP1 RAD51 RAD51AP1 RAD54L RDM1 RECQL4 RIBC2 RNFT2 RRM2 RRS1 RTKN2 RUMY4 SACK1D SGO2 SHCBP1 SIX1 SKA3 SMC4 SPC24 SPC25 SPX SQLE STC2 STIL SYT9 TCF19 TEX19 TICRR TK1 TMC7 TONSL TOP2A TPX2 TRIP13 TTK UBE2T UHRF1 VCX VCX3A WDR76 XAGE1A ZWINT
